Paper: PMC10972588
Source: Rummagene, which extracts columns of genes from supplementary tables. Genes are given as human symbols even where the study used another organism, and not in the table's order.

Column: jciinsight-9-172942-s149.pdf-2-SLC7A5
Genes (5): ERAL1, HK2, MTHFD2, SLC1A5, STARD7

Column: jciinsight-9-172942-s150.xlsx-Differential_expression_RNA-seq-Unnamed_1
Genes (1124): ABCB8, ABCC1, ABCF1, ABHD17A, ABHD17B, ABI2, ABLIM1, ABRAXAS1, ACAD10, ACADM, ACAP3, ACOT9, ACSM3, ADAM19, ADAM8, ADCK5, ADCY4, ADD3, ADGRE1, ADNP2, ADPRH, AEN, AFF2, AGO4, AGPAT4, AHCYL2, AIFM2, AK8, AKAP1, AKAP12, AKAP5, AKR1A1, AKT1S1, ALDH16A1, ALDH3A2, ALDH9A1, ALG2, ALKBH2, AMIGO1, AMPD2, AMZ1, ANAPC10, ANAPC2, ANAPC5, ANKMY1, ANKRD10, ANO10, ANO8, ANP32A, ANXA2R, ANXA7, AP2A2, APBA3, APBB1, APBB1IP, APLF, APOL3, APRT, ARAP2, AREL1, ARF1, ARF3, ARF4, ARHGAP31, ARHGAP45, ARHGEF18, ARHGEF6, ARID5A, ARL1, ARL5A, ARL6IP5, ARL6IP6, ARMC6, ARPC3, ARPC4-TTLL3, ARRDC2, ASB2, ATAD3A, ATF4, ATF5, ATG13, ATG16L1, ATOX1, ATP10A, ATP10D, ATP12A, ATP1B1, ATP2B1, ATP5F1D, ATP6V1H, ATP8B2, ATRN, ATRNL1, ATXN1, ATXN7L2, AXIN1, AZIN2, B4GALT5, B4GAT1, BAHD1, BAX, BCL2, BCL3, BCL6B, BCL9L, BCS1L, BDH2, BEND5, BHLHE40, BICD2, BIN2, BIRC2, BIRC3, BMAL2, BMP2K, BOP1, BPHL, BRAT1, BRI3, BTAF1, BTBD2, BTN2A2, BZW1, C16orf54, C18orf54, C1QBP, C1orf52, C20orf204, C4orf46, CABLES1, CACNA1D, CACTIN, CALR, CALU, CANX, CAPG, CARNMT1, CASP10, CASQ1, CAST, CASZ1, CBR3, CC2D1A, CCDC125, CCDC71L, CCDC85B, CCDC88A, CCL5, CCND2, CCNG2, CCNL2, CCNYL1, CCR8, CCSER2, CCT2, CD109, CD164, CD2AP, CD320, CD5, CD58, CD7, CD74, CD82, CD83, CDC25B, CDC42SE2, CDH1, CDK10, CDK11A, CDKN2A, CDR2, CEP135, CEP20, CERS2, CERS5, CFAP20, CGAS, CHAC1, CHRAC1, CHRNA6, CHST2, CIC, CLIC1, CLIC4, CLIC6, CLINT1, CLIP3, CLN8, CMC1, CNOT9, COASY, COG8, COL9A2, COLGALT1, COMMD5, COMTD1, COPB1, COPG1, COPS2, COX10, COX19, COX4I1, CPAP, CPNE5, CPVL, CRACR2A, CRACR2B, CRADD, CREB3, CREB3L2, CREM, CRTC3, CSGALNACT2, CSNK2A1, CSTF2T, CTDSPL, CTSS, CTTNBP2NL, CX3CR1, CXCL16, CXXC1, CYB561D1, CYB5A, CYFIP1, CYP7B1, CYTH4, DBP, DCAF6, DCP1B, DCTN3, DCUN1D1, DCXR, DDX56, DEAF1, DENND11, DENND4A, DENND4B, DENND5A, DENND6A, DENR, DERL1, DESI1, DFFB, DGAT2, DGKA, DGKD, DGKZ, DGLUCY, DHRS3, DHTKD1, DHX37, DIAPH1, DIS3, DIS3L, DLD, DLG5, DNAI2, DNAJB6, DNAJB9, DNAJC10, DNM2, DOK2, DPH1, DPH2, DPP4, DPYSL2, DRC2, DUS1L, DUSP10, DUSP19, DVL1, DYNLRB1, DYRK4, DZIP3, ECI2, ECPAS, ECSIT, EDF1, EFNB1, EHD4, EIF3B, EIF3K, EIF4B, ELAC1, ELK1, ELL2, ELMO1, ELMO2, EML3, ENTR1, EPAS1, EPB41L2, EPC2, EPHB4, ERBB3, ERCC6, ERI3, ERLEC1, ERMARD, ERN1, ETS2, ETV2, ETV6, EXOSC2, FAAP100, FAM120AOS, FAM13A, FAM167A, FAM168A, FAM174B, FAM219B, FAM229A, FAM234A, FAM8A1, FAS, FASTKD4, FBH1, FBL, FBN1, FBRS, FBRSL1, FBXL14, FBXO21, FBXO44, FBXW9, FCGBP, FCHO1, FDXR, FGD2, FGD3, FGFR1, FIG4, FIS1, FITM2, FLNB, FLT3LG, FMNL3, FN1, FOXN3, FOXO4, FSD1L, FTH1, FURIN, FUT4, FXN, FXYD7, FYN, GABPB1, GAL3ST4, GALNT8, GATA3, GATD1, GBP6, GCA, GCFC2, GCNA, GDPD3, GFPT1, GFUS, GGA2, GGTLC1, GGTLC2, GHRL, GK, GLI1, GLI4, GLYCTK, GM2A, GNA12, GNA15, GNAQ, GNG8, GNGT2, GNL1, GNL3, GNPTAB, GNS, GOLGA8G, GPC2, GPR137, GPR137B, GPR174, GPR68, GPX4, GRAMD1B, GRB2, GRINA, GRK3, GRSF1, GRWD1, GSR, GSTA4, GTPBP3, GTSF1L, GUF1, H1-0, H2BC11, HADHB, HAGH, HAUS5, HAUS7, HCAR1, HCFC1R1, HDHD5, HEATR3, HEG1, HELZ2, HERC6, HES1, HES6, HGS, HIF1A, HINT1, HIP1, HIP1R, HIVEP1, HIVEP3, HKDC1, HLA-DOA, HLA-DPA1, HLA-DPB1, HLA-DQA1, HLA-DQA2, HLA-DRB1, HLA-F, HLF, HM13, HMGA1, HMGCL, HMGN3, HPDL, HPS5, HS3ST3B1, HSP90B1, HSPA12A, HSPA13, HSPBP1, HTRA2, HYAL3, HYI, HYOU1, ICAM1, ICOSLG, IDUA, IFI27L2, IFIH1, IFNGR2, IFRD2, IFT38, IKBKE, IKZF3, IL10RA, IL13, IL1RN, IL23A, IL27RA, IL2RG, IL32, IL3RA, IL4I1, IL7R, ILRUN, IMPDH1, INF2, ING5, INPP5E, INSIG1, INSL3, INSR, INTS11, IQGAP2, IRAK2, IRAK4, IRF2, IRF2BP1, IRF5, IRF8, ITFG2, ITPR1, ITPR3, ITSN2, IZUMO4, JADE2, JADE3, JAGN1, JAK3, JARID2, JAZF1, JMJD7-PLA2G4B, JMJD8, JOSD1, KAT2A, KATNA1, KCNH2, KCNH3, KCTD7, KDM2A, KDM5B, KIF21B, KIF2A, KIF3C, KLC2, KLHL22, KLHL42, KLHL5, KRT7, L1CAM, LACC1, LACTB, LAMP2, LAMTOR1, LAMTOR4, LARP7, LAYN, LDB1, LDLRAD4, LDLRAP1, LEPR, LGALS1, LIPN, LMAN1, LMCD1, LOC102724197, LOXL2, LPAR6, LPXN, LRATD2, LRCH1, LRG1, LRP8, LRRC1, LRRC14, LRRC32, LRRC41, LRRC42, LRRC45, LRRC56, LRRC69, LSM7, LST1, LTB, LTBP4, LUC7L, LY9, LYL1, LYSMD2, LZTS2, MAGT1, MAN1B1, MAP1A, MAP1LC3A, MAP1LC3B, MAP1LC3B2, MAP2K7, MAP3K1, MAP3K12, MAP3K14, MAP3K20, MAP4, MAP4K1, MAPKAPK3, MARCHF3, MARCHF9, MARS2, MATN4, MAZ, MBD2, MBD3, MCCC1, MCTP2, MDFIC, MECR, MED7, MEF2D, MEGF9, MEN1, METAP1D, METTL26, METTL9, MFGE8, MFNG, MFSD12, MFSD6, MGAT3, MGAT4B, MICAL2, MICOS10, MICU1, MICU2, MLLT11, MLLT6, MPC1, MPI, MRNIP, MROH6, MRPS25, MRPS26, MRPS5, MRRF, MRTO4, MTMR1, MTMR2, MTRF1L, MVB12B, MVK, MYB, MYBBP1A, MYC, MYDGF, MYEF2, MYH7, MYL6, MYO19, MZT2B, NADK, NAGA, NAGK, NAMPT, NAP1L5, NBL1, NBN, NCK1, NCKAP1, NCLN, NDFIP1, NDUFS7, NECAP2, NEK1, NEU1, NEURL4, NF1, NFAM1, NFE2L3, NFKB1, NFKB2, NFKBIA, NFKBIB, NFKBIE, NFU1, NHP2, NHS, NINJ1, NINJ2, NLK, NLRC3, NLRP1, NME2, NME6, NMI, NOC2L, NOL12, NOL8, NOLC1, NOP16, NOP56, NPRL2, NR4A3, NR5A2, NRAS, NSUN5, NT5C, NTHL1, NTNG2, NTRK1, NTRK2, NUP62, NUP93, OAS3, OGFOD3, OPTN, ORAI2, OSBPL9, OST4, OSTM1, OTOF, OXNAD1, P2RY10, P4HTM, PA2G4, PABPC1, PABPC3, PAFAH1B3, PAK2, PALM2AKAP2, PAN2, PANX1, PARK7, PARP12, PASK, PAXX, PCBD1, PCED1B, PCSK7, PCYOX1L, PDCD1LG2, PDK1, PDS5B, PEA15, PEX19, PFKL, PGD, PGLYRP3, PGLYRP4, PGS1, PHB2, PHETA2, PHF20, PHF21A, PHLDA1, PHLPP1, PICALM, PIDD1, PIEZO1, PIGL, PIGS, PIH1D1, PIK3R5, PLA2G12A, PLA2G4C, PLA2G6, PLAC8, PLEK, PLSCR3, PLXNA1, PNPLA2, PNPLA8, PNRC1, POLG2, POLR1C, POLR2G, POLR3E, POLR3H, POMGNT1, PPARA, PPCDC, PPFIBP1, PPIF, PPP1R16B, PPP1R7, PPP6R3, PPRC1, PRKAR1A, PRKX, PRMT2IP, PRMT7, PRR5, PRX, PSEN1, PSEN2, PSMA1, PSMB6, PSMG4, PTCH1, PTDSS1, PTGES2, PTK6, PTMS, PTOV1, PTPN3, PTPRG, PTPRO, PUS1, PWWP2B, PXN, RAB11FIP2, RAB11FIP4, RAB27A, RAB3B, RAB8B, RABIF, RABL3, RANBP9, RAP1A, RAP2C, RAPGEF1, RASGEF1A, RASGRP4, RASSF1, RASSF7, RBAK, RBBP9, RBFA, RBM17, RBM28, RCAN3, RDH10, RELB, RERE, REXO5, RFESD, RFX5, RFXANK, RFXAP, RGPD1, RGPD2, RGPD5, RGS1, RGS14, RGS16, RHBDD2, RHEBL1, RHOC, RIGI, RILP, RIOX2, RIPOR1, RNF157, RNF166, RNF207, RNPEPL1, RPL13A, RPL17, RPL24, RPL36AL, RPL39L, RPL41, RPS16, RPS19, RPS6, RPS6KB2, RPS7, RPS8, RRP15, RSL1D1, RUNX3, S100A6, SALL2, SAMHD1, SAV1, SBF1, SBK1, SCAMP3, SCAP, SCARB1, SCCPDH, SCLT1, SDC4, SDCBP, SDF2L1, SDR39U1, SEC11C, SEC23B, SEC61A2, SEC61B, SELENOO, SELENOS, SEMA4A, SEPTIN3, SERF1A, SERF1B, SERINC5, SERTAD2, SF1, SFXN1, SFXN2, SGK1, SGPP2, SH2B3, SH2D2A, SH2D3C, SH3BP1, SH3BP5, SH3GL1, SH3PXD2A, SH3TC1, SHF, SHISA5, SHMT2, SHOC2, SIGMAR1, SIN3B, SKI, SLAIN1, SLC10A7, SLC14A1, SLC16A10, SLC1A4, SLC22A17, SLC25A35, SLC25A37, SLC25A43, SLC35E2B, SLC35F2, SLC37A1, SLC38A5, SLC39A10, SLC39A4, SLC39A6, SLC41A2, SLC43A1, SLC44A1, SLC5A5, SLC7A6, SLC9A7, SMAD3, SMAP2, SMG9, SNRPE, SNUPN, SNX10, SNX20, SNX30, SNX33, SNX9, SOCS5, SOCS6, SP1, SPECC1, SPECC1L, SPINT2, SPPL2A, SPSB1, SPX, SQOR, SQSTM1, SRC, SRGN, SRM, SSBP4, SSR4, ST6GAL1, ST8SIA4, ST8SIA6, STARD10, STARD4, STAT1, STAT6, STK17A, STN1, STRADB, STX11, STX17, SULT1B1, SUMF2, SUSD3, SYNGR2, SYNM, SYPL1, SYTL1, TAB1, TAB3, TACC1, TAF10, TAF4, TANK, TAPBP, TASL, TBC1D17, TBL1XR1, TBL3, TCERG1, TCF12, TDRD7, TECPR1, TERF1, TES, TESC, TESPA1, TEX30, TFAP4, TFB2M, TFE3, TFRC, THAP11, THAP7, THOC6, THUMPD2, TIFA, TIGD2, TIMM50, TIPE1, TKTL1, TLE3, TLR2, TM9SF3, TMC6, TMCC1, TMCO4, TMCO6, TMED2, TMEM109, TMEM120A, TMEM129, TMEM134, TMEM150A, TMEM161A, TMEM178B, TMEM181, TMEM200A, TMEM259, TMEM263, TMEM44, TMEM50A, TMEM50B, TMEM64, TMEM65, TMOD1, TMOD2, TMSB10, TMSB4X, TMX4, TNFAIP3, TNFRSF10A, TNFRSF4, TNFRSF9, TNFSF10, TNIP1, TNIP2, TNIP3, TNS2, TOMM20, TOMM5, TOPORS, TOR1AIP1, TOR2A, TOX2, TP53BP2, TP53INP2, TPM1, TPM3, TRABD, TRABD2A, TRADD, TRAF2, TRAF3, TRAF4, TRAM1, TRAP1, TRAPPC13, TRAT1, TRIB2, TRIM16, TRIM28, TRIM47, TRIP4, TRMT1, TRMT61A, TRO, TRUB1, TSEN2, TSLIG3C, TSPAN18, TSPAN5, TSPYL2, TSTD1, TTC7A, TTC7B, TTLL3, TTPAL, TWNK, TWSG1, TXNDC11, TYRO3, UBB, UBE2B, UBE2Z, UBIAD1, UBQLN2, UBXN11, UBXN8, UEVLD, UNC119, UQCRC2, USP12, USP3, USP49, UST, VARS1, VCL, VCP, VEZT, VHL, VSIG1, VSIR, WASHC4, WBP1L, WDR11, WDR3, WDR43, WDR48, WDR74, WDTC1, WIPF1, WIZ, WNT10A, XPC, XPNPEP2, XYLT1, XYLT2, YDJC, YPEL3, YTHDC1, YWHAB, ZBTB1, ZBTB16, ZBTB24, ZBTB48, ZBTB5, ZC3H18, ZC3H7A, ZCCHC9, ZDHHC14, ZDHHC9, ZFAND2B, ZFAND5, ZFP92, ZFPM1, ZFYVE28, ZMIZ2, ZNF276, ZNF281, ZNF284, ZNF414, ZNF426, ZNF438, ZNF469, ZNF518B, ZNF629, ZNF692, ZNF783, ZNF85, ZNRF1, ZSWIM8

Column: jciinsight-9-172942-s152.xlsx-Combined_gene_signatures-Supplemental_Table_3_Combined_healthy_and_diseased_NLT_and_LT_Treg_cell_signatures_and_corresponding_GSEA_leading_edges
Genes (446): ABCB1, ADAMTS5, ADGRG1, ADRA2B, ADRB2, AHR, ALDH1A1, ALDH1A2, ANXA1, APBB2, APOE, ARC, AREG, ARHGEF28, ARL4A, ARL5A, ARMCX2, ASB2, ASS1, ASTL, ATF3, ATP8B4, ATP9A, B3GAT1, BATF, BCL6, BHLHE40, C17orf107, C18orf54, C2CD4A, C2CD4B, CABLES1, CAMK2N1, CAMKV, CAVIN3, CBARP, CCL20, CCL3, CCND1, CCR1, CCR2, CCR4, CCR8, CD109, CD14, CD163, CD177, CD276, CD44, CD74, CD83, CD86, CD9, CDC42EP4, CDKL2, CDKN1A, CDKN1C, CEBPB, CH25H, CHAC1, CHN2, CHST15, CISH, CKB, CLCF1, CLEC7A, CLIC4, COBLL1, COL1A1, COL5A1, COL9A2, CPM, CREM, CRIM1, CRIP1, CRIP2, CRLF2, CRMP1, CSRNP1, CST3, CTLA4, CTSL, CTTN, CTTNBP2NL, CXADR, CXCL10, CXCR6, CYFIP1, CYP1B1, CYP7B1, DAB2, DAB2IP, DDIT4, DGAT2, DIRAS3, DKK3, DLG5, DNAJA1, DUSP1, DUSP10, DUSP2, DUSP4, DUSP5, DYRK3, EBI3, EDNRB, EEF1A2, EFNB2, EGLN3, EGR2, EGR3, EHD1, ELL2, EMP1, ENPP1, EPAS1, EPB41L3, EPS8, ERF, ERRFI1, ETS2, ETV1, F13A1, FABP5, FAM110A, FAM222A, FAM78B, FCGR2A, FES, FGL2, FILIP1L, FLT1, FOS, FOSB, FOSL1, FOSL2, FOXA1, FOXC1, FOXJ1, FRMD4B, FRMD6, FSCN1, FURIN, FZD5, FZD7, GADD45A, GADD45B, GADD45G, GEM, GFOD1, GLA, GLRX, GLUL, GOLIM4, GPAT3, GPC1, GPNMB, GPR55, GZMB, GZMH, HAVCR2, HBEGF, HES1, HILPDA, HIVEP1, HLF, HSPA1A, HSPA2, HSPB1, HTRA1, ICAM1, ICOS, ID1, ID2, IER3, IER5, IER5L, IFNGR1, IFRD1, IGFBP4, IGSF3, IL10, IL13, IL17A, IL1A, IL1B, IL1R1, IL1R2, IL1RN, IL2RA, IL2RB, IL33R, IL36R, IRF8, ITGA1, ITGAX, ITGB8, ITPRIPL2, JAG2, JCHAIN, JDP2, JUN, JUNB, JUND, KANK2, KCNH4, KCNK5, KCTD12, KDM6B, KIAA1217, KIAA1671, KLF4, KLF6, LAG3, LAMC1, LAPTM4B, LATS2, LAYN, LGALS1, LGMN, LMNA, LMTK1, LRG1, LRP12, LRRC32, LTA, LYN, MACC1, MAF, MAFB, MAFF, MAGI1, MAP1A, MAP2K3, MAP3K8, MARCKS, MB21D2, MCAM, MED12L, MEIS3, METRNL, MEX3B, MFSD2A, MMP9, MPEG1, MPZL1, MRC1, MSRB3, MTCL1, MYADM, MYO1B, MYO1E, MYO7A, MYRIP, NAB1, NAMPT, NBL1, NCS1, NDFIP2, NEB, NEFM, NEU1, NFIL3, NFKB1, NFKB2, NFKBIA, NFKBID, NGFR, NINJ1, NINL, NPNT, NR4A1, NR4A2, NR4A3, NRARP, NRIP1, NRP2, NTRK2, NTSR1, ODC1, PALLD, PCDH1, PCYT1A, PDCD1, PDE4B, PDGFA, PDK4, PDLIM1, PELI1, PENK, PER1, PFKFB3, PHLDA1, PHLDA2, PIM3, PKIG, PLAT, PLAUR, PLB1, PLIN2, PLK2, PLS3, PLXDC2, PLXNB2, PMEPA1, PMP22, PODXL, POU3F1, PPARG, PPP1R15A, PPP1R16B, PPP1R2C, PRDM1, PRLR, PSD, PSEN2, PTGFRN, PTK2, PTMS, PTPN13, PTPN14, PXDC1, RAI2, RAMP3, RAPGEF4, RAPH1, RASD1, RASGEF1B, RASL11A, RASSF4, RCAN2, REL, RFX2, RGCC, RGS1, RGS13, RGS16, RGS2, RHOB, RHOC, RND1, RNF144B, RORA, RRAD, S100A4, SAMSN1, SDC4, SDF4, SECTM1, SEMA4A, SEMA7A, SERPINB6, SERPING1, SERPINH1, SERTAD1, SETBP1, SGIP1, SGK1, SGMS2, SH3PXD2B, SIK1, SKIL, SLC15A3, SLC1A5, SLC25A19, SLC31A2, SLC41A2, SLC7A5, SLCO2B1, SLCO4A1, SMCO4, SMOX, SNAI1, SNX9, SOCS1, SOCS2, SOCS3, SOX4, SPAG4, SPHK1, SPINT1, SPIRE1, SPON1, SPRED1, SPRED2, SPRY1, SRC, SRGN, STAT3, STAT4, STX11, TBC1D16, TBC1D8, TCF4, TCN2, THBS1, TIMP2, TMEM176A, TMEM176B, TMEM178B, TMEM200A, TNF, TNFAIP3, TNFRSF12A, TNFRSF13B, TNFRSF18, TNFRSF1B, TNFRSF4, TNFRSF8, TNFRSF9, TNFSF9, TNIP3, TNS3, TP53I11, TP53INP2, TRAF1, TRIP10, TRPS1, TSPAN13, TSPYL2, TTBK1, TUBB2A, TUBB4B, TUBB6, TWIST1, TYMP, UAP1, UBE2S, VAV2, VDR, VIM, VLDLR, WLS, XIRP1, YBX3, ZBED2, ZBTB32, ZBTB47, ZC3H12C, ZEB2, ZFHX3, ZFP36, ZNF282, ZNF331, ZNF469, ZNRF1

Column: jciinsight-9-172942-s152.xlsx-Combined_gene_signatures-Unnamed_3
Genes (134): AHR, ASB2, BATF, BHLHE40, C18orf54, CABLES1, CAVIN3, CCL3, CCR4, CCR8, CD109, CD276, CD74, CD83, CD9, CDKN1A, CEBPB, CLIC4, COL9A2, CPM, CREM, CRLF2, CTTNBP2NL, CXADR, CXCR6, CYFIP1, CYP7B1, DGAT2, DLG5, DNAJA1, DUSP10, DUSP4, EGR2, EGR3, ELL2, EPAS1, ETS2, FES, FRMD6, FURIN, FZD7, GADD45G, GLA, GPAT3, GPR55, GZMB, GZMH, HBEGF, HES1, HIVEP1, HLF, HSPA1A, HSPA2, HSPB1, ICAM1, IER5, IGFBP4, IL13, IL1RN, IL2RA, IL2RB, IRF8, ITGA1, JUNB, KCNK5, LAG3, LAYN, LGALS1, LRG1, LRRC32, LTA, MAP3K8, MB21D2, MYO1E, NAMPT, NBL1, NCS1, NDFIP2, NEU1, NFKB1, NFKB2, NFKBIA, NINJ1, NINL, NR4A1, NR4A2, NR4A3, NTRK2, PER1, PHLDA1, PIM3, PLAUR, PLXNB2, PPP1R16B, PSEN2, PTMS, RASSF4, RGS1, RHOC, RND1, RORA, SDC4, SECTM1, SEMA4A, SGK1, SLC31A2, SLC41A2, SMOX, SNX9, SOCS1, SPRED2, SRC, SRGN, STX11, TMEM178B, TMEM200A, TNFAIP3, TNFRSF18, TNFRSF4, TNFRSF8, TNFRSF9, TNIP3, TP53I11, TP53INP2, TRAF1, TRIP10, TSPYL2, TUBB2A, TUBB6, TYMP, ZBED2, ZFHX3, ZNF469, ZNRF1

Column: jciinsight-9-172942-s152.xlsx-Combined_gene_signatures-Unnamed_5
Genes (152): ABLIM1, ABRA, ACTN1, AMIGO1, ANKRD55, ARHGAP15, ARHGEF18, ASAP1, BACH2, BCL2, BIN2, BOLL, BTG2, C12orf42, CACNA1I, CBLL1, CCR2, CCR3, CCR7, CCR9, CD38, CD7, CD9, CD96, CDC25B, CEACAM4, CENPK, CHD3, CLDN20, CLEC2D, CLMB, COX7A2L, CPA5, DENND2D, DGKA, DNAI2, DTX1, E2F2, EEF1B2, EEF1G, EVL, FAM78A, FCMR, FCRL3, GCNT4, GIMAP1, GIMAP2, GIMAP4, GIMAP5, GIMAP7, GPA33, GPR25, GPR83, GTF2I, GZMK, H1-2, H1-4, H1-5, H2AC21, H2AC7, H4C13, HMGN1, ID3, IFT80, IGFBP4, IGSF9B, IL24, ITGA4, ITGB7, ITM2A, IZUMO1R, KBTBD11, KLF2, KLF3, LDLRAP1, LEF1, LFNG, LIMD2, LTB, MAL, MS4A4A, MS4A4E, MS4A6A, MS4A6E, MT-CYB, MT-ND4, NSG2, OR2A1, OR2A42, P2RX5, P2RY8, PDE6C, PDK1, PDLIM1, PLAAT4, PRKCB, PRKCQ, RAB37, RASA3, RASGRP2, RPL10, RPL10A, RPL12, RPL13, RPL28, RPL32, RPL35, RPL35A, RPL36A, RPL5, RPL8, RPLP0, RPS11, RPS16, RPS17, RPS18, RPS19, RPS20, RPS24, RPS25, RPS26, RPS27A, RPS28, RPS29, RPS3A, RPS7, RPS8, RTP4, RXFP4, S1PR4, SATB1, SELL, SELPLG, SH2D1A, SHISAL2A, SLC14A1, SLC44A2, SMC4, SORL1, SSBP2, ST8SIA6, STAT1, STK38, TAS2R3, TCF7, TIPE2, TRAF3IP3, TRAT1, TRIM5, TSPAN32, TXK, ZBP1

Column: jciinsight-9-172942-s152.xlsx-Combined_gene_signatures-Unnamed_8
Genes (49): ABLIM1, AMIGO1, ARHGEF18, BACH2, BCL2, CCR2, CDC25B, CEACAM4, CLMB, DENND2D, DGKA, DNAI2, EEF1B2, FAM78A, GIMAP1, GIMAP4, GIMAP7, IGSF9B, ITGA4, ITGB7, KBTBD11, KLF2, KLF3, LDLRAP1, LEF1, PDK1, RASA3, RASGRP2, RPL10A, RPL13, RPL32, RPL35A, RPL36A, RPL5, RPL8, RPS16, RPS17, RPS18, RPS19, RPS24, RPS28, RPS3A, RPS7, RPS8, SLC14A1, ST8SIA6, TRAF3IP3, TRAT1, TSPAN32

Column: jciinsight-9-172942-s152.xlsx-Combined_gene_signatures-Unnamed_10
Genes (458): ABI2, ACAA2, ACOT9, ACP5, ACSL4, ACTA2, ACTG2, ACTN4, ADAM10, ADAT2, ADPRH, AFTPH, AGTRAP, AKAP5, AKIP1, AKIRIN2, ANKRD10, APLP2, APOBEC3C, APOBEC3G, ARHGAP9, ARHGEF12, ARID5B, ARL6IP5, ARPC1B, ARPP19, ASB2, ATP13A3, ATP1B1, ATP6V0A1, ATP6V1C2, AURKA, BATF, BCL2L1, BIRC3, BMAL2, BST2, BTG3, BUB3, C3AR1, CACYBP, CADM1, CALM3, CAPG, CAPN2, CARD16, CASP1, CAVIN3, CCL20, CCND2, CCNG2, CCR1, CCR5, CCR8, CD177, CD2, CD27, CD58, CD59, CD63, CD7, CD70, CD74, CD79A, CD79B, CD80, CD82, CD83, CDIP1, CDK6, CDKN1A, CEACAM1, CEP55, CFLAR, CHMP2A, CHRNA6, CISD2, CKLF, CLEC7A, CLIC1, CLNK, CMTM6, CNIH1, COL9A2, COMMD3, COPZ1, CORO1B, CORO1C, COX17, COX5A, CRADD, CREB3L2, CREM, CSF1, CSF2RB, CST7, CTLA4, CTNNA1, CTNNB1, CTSA, CTSB, CTSC, CTTNBP2NL, CUL9, CX3CR1, CXCL13, CXCR3, CXCR6, DIRAS3, DLGAP5, DNPH1, DOK2, DPYSL2, DUSP16, DUSP4, DYNC1I2, EBI3, ENO1, ENTPD1, EPHX2, EPOP, EPSTI1, ERI1, ETV7, F5, FAM110A, FAM184A, FAM53B, FANCL, FANK1, FAS, FCRL3, FKBP1A, FLVCR2, FNDC3B, FOS, FOSL2, FOXP3, FRMD4B, FUCA2, FURIN, GABARAP, GADD45A, GALM, GAPDH, GATA3, GBP2, GBP4, GBP5, GCHFR, GCNT1, GEM, GK, GLRX, GM2A, GNG2, GNG5, GOT2, GPI, GPX1, GRN, GRSF1, GSTO1, GTF3C6, GTSF1L, HADHB, HAPLN3, HAVCR2, HDIP1, HERPUD1, HIVEP3, HLA-DMA, HLA-DPA1, HLA-DPB1, HLA-DQA1, HLA-DRA, HLA-DRB1, HLA-DRB5, HLF, HNRNPLL, HPGD, HPRT1, HS3ST3B1, HSD17B10, HSPA1A, HSPA1B, HSPB1, HTATIP2, ICA1, ICOS, IFI27L2, IFI35, IFI44, IFI44L, IFI6, IGFLR1, IKZF2, IKZF4, IL12RB1, IL12RB2, IL18R1, IL1R1, IL1R2, IL1RN, IL21R, IL2RA, IL2RB, IL32, IL33R, IL4R, IL7, INPP1, INPP5F, IQGAP1, IRAK2, IRF5, ISG15, ISOC1, JAKMIP1, KAT2B, KCNN4, LAIR2, LAP3, LAPTM4A, LAPTM4B, LASP1, LAYN, LDHA, LEPROT, LGALS1, LGALS3, LIMA1, LMAN1, LMCD1, LPXN, LRG1, LRRC61, LSP1, LTA, LTB, LY6E, LY75, LYST, MAF, MAGEH1, MAN1A2, MAP1LC3A, MAP2K3, MAPKAPK3, MAST4, MGST2, MICAL2, MRPS6, MT2A, MVP, MX1, MYL6, MYL6B, MYO1E, MYO5C, MZB1, NAB1, NAMPT, NCF4, NCOA3, NCR3, NDFIP2, NDUFV2, NEDD9, NFAT5, NFKB2, NFKBIA, NIBAN1, NINJ1, NOP10, NPTN, NR4A1, NSF, NTNG2, NUDT5, OAS1, OAS3, OASL, OTUD5, P2RY10, PAIP2, PAK2, PAM, PAQR4, PARD6G, PARK7, PARP9, PCTP, PDCD1, PDE4A, PDGFA, PDIA6, PELI1, PFKFB3, PGAM1, PGK1, PGM2, PHACTR2, PHLDA1, PHPT1, PHTF2, PIM2, PIM3, PKM, PLP2, PMAIP1, PMCH, POMP, PPM1G, PRDM1, PRDX1, PRDX3, PRDX5, PRF1, PRKAR1A, PRNP, PSAP, PSMA5, PSMB1, PSMB3, PSMB6, PSMD8, PTGIR, PTP4A3, PTPN1, PTPN22, PTPN7, PTPRJ, PTTG1, RAB10, RAB11FIP1, RAB33A, RAC2, RAP1A, RBBP8, RBKS, RBPJ, REXO2, RGS1, RHBDD2, RHOC, RHOG, RNF213, RPS27L, RTKN2, S100A11, S100A4, S100A6, SAMSN1, SAT1, SDC4, SDF4, SEC11C, SEC14L1, SEPTIN3, SERPINB9, SERPINE2, SFT2D1, SGPP2, SH2D2A, SH3BGRL, SH3RF2, SIRPG, SKAP2, SLA, SLAMF1, SLC16A1, SLC35F2, SLC41A1, SLC5A3, SMS, SNX5, SNX9, SOD1, SOX4, SPATS2L, SPOCK2, SPPL2A, SQSTM1, SRGN, SSH1, STAM, STAMBPL1, STARD7, STAT1, STAT3, STING1, STIP1, STK17B, STMN1, SUB1, SUMO2, SUOX, SURF4, SYNGR2, SYT11, TANK, TAP1, TBC1D4, TBC1D8, TDRD3, TET2, TFRC, THADA, TIGIT, TMED9, TMEM154, TMPRSS3, TMPRSS6, TMT1A, TNFRSF18, TNFRSF1B, TNFRSF4, TNFRSF8, TNFRSF9, TNIP1, TNIP2, TNIP3, TNS3, TOX2, TPI1, TPM4, TPMT, TPP1, TRAF1, TRAF3, TSPAN13, TSPAN5, TTBK1, TUBB, TXN, TXNDC17, TYMP, UBE2B, UBE2L6, UCP2, UEVLD, UGP2, UXS1, VCP, VDAC1, VDR, VWA5A, WDR1, WHRN, WSB1, XKRX, ZBED2, ZBTB32, ZBTB38, ZNF282, ZNRF1, ZWINT

Column: jciinsight-9-172942-s152.xlsx-Combined_gene_signatures-Unnamed_13
Genes (212): ABI2, ACOT9, ACSL4, ADPRH, AKAP5, ANKRD10, APLP2, APOBEC3G, ARHGEF12, ARL6IP5, ARPC1B, ASB2, BATF, BIRC3, BMAL2, BST2, BTG3, CACYBP, CALM3, CAPG, CCND2, CCNG2, CCR8, CD58, CD7, CD70, CD74, CD82, CD83, CDK6, CDKN1A, CFLAR, CHRNA6, CLIC1, CLNK, CMTM6, COL9A2, CORO1C, COX5A, CREB3L2, CREM, CSF1, CTNNA1, CTTNBP2NL, CX3CR1, CXCR6, DNPH1, DPYSL2, DUSP4, ENTPD1, EPHX2, EPSTI1, ERI1, ETV7, F5, FAM53B, FAS, FCRL3, FLVCR2, FOXP3, FURIN, GATA3, GBP4, GBP5, GK, GM2A, GRN, GTSF1L, HAPLN3, HERPUD1, HIVEP3, HLA-DMA, HLA-DPA1, HLA-DPB1, HLA-DQA1, HLA-DRA, HLA-DRB1, HLA-DRB5, HLF, HNRNPLL, HS3ST3B1, HSPA1A, HSPB1, HTATIP2, ICA1, IFI27L2, IFI35, IFI44, IFI44L, IFI6, IKZF2, IKZF4, IL12RB2, IL1RN, IL2RA, IL2RB, IL32, INPP1, INPP5F, IRAK2, IRF5, ISG15, LAP3, LAYN, LEPROT, LGALS1, LMAN1, LMCD1, LPXN, LRG1, LRRC61, LTA, LTB, LYST, MAP1LC3A, MAP2K3, MAST4, MICAL2, MX1, MYL6, MYO1E, MZB1, NAB1, NAMPT, NCF4, NCOA3, NDFIP2, NFAT5, NFKB2, NFKBIA, NINJ1, NOP10, NR4A1, NTNG2, OAS1, OAS3, OASL, P2RY10, PAK2, PARK7, PARP9, PCTP, PDE4A, PDIA6, PELI1, PHLDA1, PIM3, PMAIP1, POMP, PRDX1, PRDX3, PRKAR1A, PSMB6, PTGIR, PTPN7, RAB11FIP1, RAP1A, RBKS, RGS1, RHBDD2, RHOC, RNF213, S100A6, SDC4, SEC11C, SEC14L1, SGPP2, SH2D2A, SLC35F2, SLC41A1, SMS, SNX9, SOD1, SPATS2L, SPPL2A, SQSTM1, SRGN, STAM, STAT1, STAT3, STMN1, SUOX, SURF4, SYNGR2, SYT11, TANK, TAP1, TFRC, TIGIT, TMT1A, TNFRSF18, TNFRSF4, TNFRSF8, TNFRSF9, TNIP1, TNIP2, TNIP3, TOX2, TRAF1, TRAF3, TSPAN5, TXN, TYMP, UBE2B, UBE2L6, UEVLD, VCP, VDR, ZBED2, ZBTB32, ZBTB38, ZNRF1

Column: jciinsight-9-172942-s152.xlsx-Combined_gene_signatures-Unnamed_15
Genes (136): ABLIM1, ACSL6, ALOX5AP, ALS2CL, AMIGO1, ANK3, ANKRD55, ANKS6, ANXA1, APBA2, ARHGEF18, AXIN2, BACH2, BCL9L, C1orf162, CA5B, CAMK4, CCDC66, CCND3, CCR10, CCR7, CD55, CD69, CDC14B, CDC25B, CDK5R1, CEP70, CXCR5, DUSP1, EEF1B2, EEIG1, EIF4B, EPHA1, EPHA4, FAM153A, FAM174B, FKBP11, FKBP5, FOS, FOSB, FOXP1, GAL3ST4, GIMAP1, GIMAP4, GIMAP5, GIMAP7, GPA33, GZMK, HIVEP2, ICAM2, IFITM1, IQGAP2, ISYNA1, ITGA6, ITGB7, JUN, JUNB, KCNA3, KLF2, KLF3, KLRB1, KLRG1, LDLRAP1, LEF1, LITAF, LMO7, LPAR6, LY9, MAL, MAN1C1, MAP3K1, MAP3K3, MBOAT4, MBP, MGAT4A, MS4A1, MT-ND4, NAP1L2, NOP53, NR3C2, NR4A2, OBSCN, OVGP1, PATJ, PCSK5, PELI2, PI16, PIK3R1, PLAC8, PLAG1, PLEKHB1, PLK2, PLXDC1, PPP2R5C, PRKCA, RASGRP2, RBL2, RIPOR2, RNASET2, RNF125, RNF214, RPL13, RPL3, RPL30, RPL36A, RPL5, RPLP2, RPS3A, RPS5, RPS6, S1PR1, SDK2, SEMA4C, SERINC5, SESN1, SESN3, SLC4A11, SMAD3, SORL1, SPINT2, SSBP2, SVIL, TAFA2, TC2N, TCF7, TLE5, TMEM220, TMEM63A, TRAT1, TXK, TXNIP, UBXN11, VSIG1, ZBTB10, ZFP36L2, ZSWIM1

Column: jciinsight-9-172942-s152.xlsx-Combined_gene_signatures-Unnamed_18
Genes (58): ABLIM1, ACSL6, ALS2CL, AMIGO1, ANKS6, ANXA1, APBA2, ARHGEF18, AXIN2, BACH2, BCL9L, CA5B, CCDC66, CDC25B, DUSP1, EEF1B2, EIF4B, EPHA1, GAL3ST4, GIMAP1, GIMAP4, GIMAP7, IQGAP2, ISYNA1, ITGA6, ITGB7, KLF2, KLF3, LDLRAP1, LPAR6, LY9, MAN1C1, MAP3K1, MGAT4A, NR3C2, OVGP1, PCSK5, PI16, PLAC8, PLEKHB1, RASGRP2, RBL2, RNASET2, RPL13, RPL3, RPL30, RPL36A, RPL5, RPS3A, RPS6, SERINC5, SESN1, SVIL, TMEM63A, TRAT1, TXNIP, UBXN11, VSIG1
